Paper: PMC4900019
Source: Rummagene, which extracts columns of genes from supplementary tables. Genes are given as human symbols even where the study used another organism, and not in the table's order.

Column: Table1.DOCX-0-Target_a
Caption: (Illumina, San Diego, CA USA) using 20 ng of cDNA and specific primers (Table **S1**)  Click here for additional data file
Genes (12): CCL2 IL1B TJP1 IL10 MUC2 ICAM1 MUC1 MUC17 IL6 MMP9 IL17A IFNA1
